Source: Rummagene, which extracts columns of genes from supplementary tables. Genes are given as human symbols even where the study used another organism, and not in the table's order.

Genes (921): A4GNT, ABAT, ABCA4, ABCG4, ABR, ABTB2, ACAN, ACE, ACER3, ACSM5, ACTL8, ACVR1, ACVR2A, ACVRL1, ADAM15, ADAM17, ADAM22, ADAM33, ADAMTS20, ADGRG3, ADNP, ADORA2A, ADSL, AFMID, AGK, AGTPBP1, AGXT, AK1, AKIRIN1, AKTIP, AMD1, AMH, AMIGO1, AMPD1, ANAPC15, ANAPC16, ANGPT2, ANKHD1, ANKRD10, ANKRD13C, ANKRD23, ANKRD49, ANO5, ANO9, AP1G2, APBB3, APCDD1L, APH1B, APLNR, APOB, APOO, ARHGAP18, ARHGAP22, ARHGAP39, ARHGAP9, ARPP21, ARSB, ASB13, ASB16, ASIC1, ASPH, ASPHD2, ATCAY, ATF4, ATF5, ATG4A, ATL3, ATMIN, ATN1, ATP11B, ATP23, ATP2A1, ATP2B1, ATP6V0A2, ATP6V1B2, ATP6V1G2, ATP6V1H, ATP7B, ATP8B3, ATRN, ATXN1, AURKA, AZGP1, B3GNT7, BAG2, BANF1, BARD1, BARHL1, BAZ1A, BCO2, BCORL1, BEST4, BGLAP, BIRC5, BLOC1S2, BMP7, BMP8A, BOLL, BPGM, BPIFB2, BRMS1L, BROX, BTBD1, BTBD10, BTBD2, BTBD9, BYSL, BZW1, C11orf24, C11orf58, C12orf43, C1D, C1GALT1C1, C1QTNF7, C3orf38, C3orf70, C6orf62, CA5A, CACHD1, CACNA1G, CACNG4, CACNG6, CADM1, CAMK4, CAMKK1, CAMKMT, CAMP, CAMTA1, CAPN12, CAPN3, CAPZA2, CAPZB, CARMIL3, CASP8AP2, CATIP, CATSPERB, CBLN4, CBR3, CBR4, CCDC142, CCDC51, CCDC6, CCL3, CCN4, CCNDBP1, CCNF, CCNG2, CCNQ, CCR5, CCR7, CD207, CD70, CD99, CD99L2, CDADC1, CDK16, CDK7, CDKN2C, CDT1, CENPH, CENPI, CENPT, CFAP91, CFP, CHAC1, CHD2, CHD9, CHFR, CHRNA4, CHRNE, CHST6, CIB3, CLCN1, CLDND1, CLEC6A, CLN6, CMBL, CMTM6, CNDP1, CNIH1, CNOT7, CNR2, COL6A1, CORO2A, COX11, CPLANE2, CPLX3, CPNE7, CPPED1, CPXM2, CREBZF, CRELD1, CRHR1, CROT, CRYBG2, CSGALNACT2, CSMD1, CSPG4, CTDSPL2, CTNNB1, CTXN3, CUEDC1, CX3CL1, CXCL11, CXCR3, CXCR4, CYB561D1, CYP24A1, CYP26C1, CYP2S1, CYP4F8, DARS1, DAZAP1, DCT, DDIT4L, DDX55, DEDD, DERA, DGKA, DGKE, DGKI, DHX32, DHX33, DIPK2B, DISP2, DLGAP3, DLL1, DLST, DMRT2, DMXL2, DNA2, DNAI7, DNAJC14, DNAJC18, DNAJC5G, DNAJC7, DNM1L, DOCK11, DOK1, DOK3, DPEP2, DPEP3, DPF2, DPM1, DPP9, DRD3, DSCC1, DTX3L, DYNLL1, DYRK2, E2F1, EDN1, EEF1A2, EEF1AKMT3, EFNA2, EGR4, EIF2AK3, EIF2B2, EIF2S2, EIF4E2, ELK1, EMC7, ENPP6, EPB41, EPC2, EPDR1, EPHX1, EPO, ERC1, ERCC8, ERGIC1, ERGIC2, ERI1, ERP44, ERRFI1, ESRRB, ETNPPL, EVC, EVI5, EXO5, EXOC3L1, EXOC5, EXTL2, EYA1, F13A1, F2RL2, F7, FAHD1, FAM151B, FAM167A, FAM174B, FAM8A1, FANCA, FANCL, FAR1, FASN, FASTKD2, FBN1, FBXL19, FBXO7, FCMR, FECH, FEM1B, FERMT2, FGF13, FGF16, FGFBP3, FGFR1OP2, FHL3, FKTN, FMO2, FOXC2, FOXH1, FOXN1, FOXP3, FRMD6, FRZB, FUNDC2, G6PC1, G6PC2, GABBR1, GABRE, GALNT1, GALNT11, GALNT17, GDAP1, GDNF, GFRA3, GIN1, GIPC3, GIPR, GJC2, GLCCI1, GLIS1, GLUD1, GMIP, GNA15, GNAQ, GNG13, GNG4, GPD2, GPN1, GPR12, GPR161, GPR180, GPR19, GPR4, GPR50, GPR6, GPR83, GPR84, GPX5, GPX6, GRID1, GRID2, GRM1, GRTP1, GSDMC, GSKIP, GSTK1, GTF2IRD2, GTPBP3, H2BC17, HACD4, HEATR5B, HECTD1, HGH1, HHEX, HIVEP2, HK3, HNRNPH3, HOMER3, HOXA10, HOXA3, HOXA9, HOXB7, HOXC5, HOXD4, HSDL1, HTR2A, HTR3A, HTR3B, HTR3D, HTR4, HUWE1, HYI, ICAM1, IDH3A, IFITM5, IFNGR1, IFNGR2, IFT122, IGDCC3, IGDCC4, IGSF21, IL1A, IL1B, IMPA1, INMT, INS, INTS11, IPMK, IRF3, IRF6, IRX6, ISG20L2, ITM2C, JAKMIP3, JOSD2, KAT2B, KBTBD13, KBTBD2, KCNG3, KCNH3, KCNJ15, KCNK15, KCNK16, KCNQ3, KCNT1, KHSRP, KIAA0513, KIAA0825, KIF11, KIF2C, KLHDC3, KLHL13, KLHL4, KLHL7, KMT2A, KNG1, KNSTRN, KPNA3, KRR1, KRT71, KRT75, KRTAP10-1, KYNU, L3MBTL1, LANCL1, LAX1, LCN2, LDHA, LGALS8, LGI3, LHFPL2, LHFPL3, LIPA, LIPG, LMAN1, LMAN1L, LMBRD2, LNX2, LPP, LRIT1, LRIT2, LRRC28, LRRC32, LRRC8E, LSM6, LUZP1, MAB21L1, MALL, MAMDC4, MAN2A2, MANBA, MAPDA, MAST1, MB21D2, MBNL1, MCOLN1, MEA1, MED12, MEDAG, MEGF11, METTL3, MEX3D, MFAP3, MGAT1, MGST2, MIER1, MIOX, MKRN2, MLF1, MLPH, MMP14, MMP24, MMP9, MOG, MOGAT2, MOGAT3, MPL, MPZL2, MRAP, MRGPRF, MRPL39, MRPS7, MRTFB, MTCL2, MTDH, MTX3, MYADML2, MYOZ3, MYRF, NAIF1, NAIP, NALF2, NCBP1, NCF2, NCKAP1L, NDFIP2, NECTIN1, NEU2, NFIC, NFIL3, NFKBID, NFYB, NIN, NMUR1, NOA1, NOBOX, NOL11, NOP16, NPBWR1, NPL, NPR1, NPY, NRGN, NSUN5, NUP160, NUS1, OCIAD2, OCRL, OFD1, OGA, OGFOD3, OLFM2, OPN5, OR10J1, OR1E1, OR1J4, OR2AE1, OR2AG1, OR2S2, OR3A2, OR51G2, OR6K3, OSBPL6, OSM, OTOG, OTOP1, OTOP2, OTULINL, PADI1, PAIP2, PAK6, PANK2, PANK3, PCYOX1L, PDCD1, PDE4B, PDE6G, PDLIM3, PDLIM7, PDZD4, PERP, PEX13, PEX16, PEX2, PFKFB1, PGK1, PGLYRP1, PGPEP1, PGPEP1L, PHC2, PHKB, PHLDB1, PIANP, PIGO, PIK3C3, PIP4K2A, PIPOX, PITPNA, PITPNB, PITX2, PKM, PKNOX2, PLA2G1B, PLA2G2A, PLAC8L1, PNCK, POGLUT1, POLE3, POLK, POLR2E, POPDC2, POU2F3, PPARD, PPIB, PPID, PPIL3, PPM1A, PPP1R10, PPP1R2, PPP1R21, PPP3CA, PPP6C, PRDM14, PRKCQ, PRKD1, PRLH, PRR5L, PRRG2, PRSS38, PSIP1, PSMA8, PSMB11, PSMD14, PSTPIP2, PTH2, PTPRR, PUDP, PUS7, PYGM, PYGO1, RAB12, RAB31, RAB32, RAB33B, RAB4B, RAB8B, RACGAP1, RAD51C, RAD52, RAD9B, RAI1, RASAL1, RASL10B, RBL1, RBM11, RBM17, RBM34, RBM39, RBM41, RBM48, RBX1, RCHY1, RCOR1, RCSD1, RDX, RECQL, RECQL5, REL, REM2, REPS1, RFT1, RFX2, RHBDL3, RHEB, RHOG, RIMS3, RND3, RNF11, RNF13, RNF144B, RNF170, RNF217, RNF6, ROBO1, RP1, RPA1, RPIA, RPL28, RPP25, RPS6KA5, RPUSD1, RTF1, RTP2, RXFP2, S100A14, S100A16, S100A2, SAAL1, SACK1A, SALL4, SAMHD1, SCARF2, SCFD2, SCNN1A, SCNN1G, SCUBE3, SCYL3, SDC2, SDF2, SDR42E1, SDSL, SEMA4B, SERPINA10, SERPINA6, SERPINI1, SETMAR, SGMS2, SGO1, SGPL1, SH3BP5L, SHOX2, SHTN1, SIX2, SLC12A2, SLC13A1, SLC16A3, SLC1A4, SLC22A10, SLC25A17, SLC25A26, SLC25A31, SLC25A40, SLC26A5, SLC27A4, SLC28A1, SLC31A1, SLC33A2, SLC35D2, SLC35F2, SLC36A2, SLC37A2, SLC37A3, SLC44A4, SLC4A5, SLC5A11, SLC66A1, SLC66A3, SLC71A1, SLC71A2, SLC7A3, SLC8A3, SLC9A6, SLIT2, SLTM, SMAD2, SMARCC2, SMC2, SMCO1, SMPD3, SMTNL2, SMYD2, SMYD5, SNAI3, SNAP25, SNCAIP, SNX10, SNX11, SOX8, SP7, SPAG8, SPDYC, SPNS3, SPRY4, SPSB3, SRR, SSBP1, SSTR1, STARD13, STAT3, STAT5A, STC2, STK10, STK24, STK26, STK32C, STRBP, STRC, STX1B, SUB1, SULT1C4, SUOX, SUPT20H, SUSD4, SYCP3, SYF2, SYN3, SYNGR3, SYNGR4, SYPL2, TACR3, TACSTD2, TAF11, TAPBP, TBK1, TBL1Y, TBX19, TBX5, TCAF2, TCHP, TEAD2, TECR, TENT5B, TESK2, TET1, TFB1M, TFRC, TGIF1, THOC3, TINF2, TLCD4, TLX2, TM2D2, TM7SF3, TMBIM4, TMBIM6, TMEM138, TMEM145, TMEM167A, TMEM174, TMEM184C, TMEM222, TMEM38A, TMEM39A, TMEM40, TMEM41B, TMEM45B, TMEM50A, TMEM53, TMEM54, TMEM64, TMEM94, TMEM9B, TMOD4, TMPRSS3, TMPRSS6, TMPRSS7, TMPRSS9, TNFRSF8, TNFSF12, TNFSF14, TNRC6A, TOM1L1, TOPBP1, TOR3A, TOX2, TPM1, TPO, TRAF3IP3, TRIM24, TRIM32, TRIM33, TRIM35, TRIM68, TRIM74, TRIML2, TRMT5, TRPM4, TRPM6, TRPM7, TRPV4, TSNAX, TSPAN17, TSPAN18, TSPAN3, TSPO2, TTBK2, TTC1, TTC4, TTC7A, TUBB4B, TUBGCP5, TUSC1, UAP1, UBAP2L, UBE2F, UBE2G1, UBE2J1, UBE2K, UBE2L3, UBL3, UBR7, UFM1, UGP2, UMOD, USP17L1, UST, UTP11, UTP23, VAMP8, VEGFD, VGF, VIM, VIPR1, VWA1, VWA7, WARS1, WASHC2C, WDR27, WNT1, WNT8B, XKRX, YIPF2, YTHDF1, ZBTB35, ZBTB7C, ZDHHC22, ZFPM1, ZNF177, ZNF184, ZNF189, ZNF19, ZNF207, ZNF274, ZNF333, ZNF345, ZNF414, ZNF558, ZNF639, ZNF705G, ZNF879, ZNRF2, ZNRF4, ZPLD1, ZSCAN10, ZSCAN29, ZSCAN5B, ZWILCH
Column: 1746-6148-8-205-S2.xlsx-Down-regulated_transcripts-Gene_Symbol
Caption: enforcing a stringent false discovery rate (FDR, 0%) and a conservative fold-change (FC) threshold (**2**)  Additional file 2Table of the down-regulated genes identified by SAM analysis  Click here for file

Genes (1438): AAMP, AANAT, ABCA7, ABCA9, ABCC3, ABCC4, ABCC8, ABCC9, ABCG2, ABHD11, ABLIM2, ABRAXAS1, ACAA2, ACADM, ACADS, ACADSB, ACCSL, ACOX3, ACP2, ACSS1, ACTN1, ACTN2, ADAM10, ADAM11, ADAM20, ADAM23, ADAMTS10, ADAMTS14, ADAMTS3, ADAMTS4, ADAMTSL4, ADARB2, ADCK2, ADCY3, ADCY5, ADCYAP1, ADGRA1, ADGRB1, ADGRD1, ADGRG1, ADGRG7, ADGRL4, ADGRV1, ADM, ADRA2A, AEN, AFDN, AFF2, AGAP5, AGBL5, AGER, AHCY, AHSA1, AJM1, AK2, ALAD, ALAS1, ALDH16A1, ALDH1A3, ALK, ALKBH7, ALOX12, AMBRA1, ANGPTL1, ANKRD1, ANKRD13D, ANKRD34A, ANKRD35, ANKRD44, ANO2, ANTXR1, ANXA6, AOPEP, AP4M1, AP4S1, APBA3, APBB2, APEX1, APOBEC3H, APOL3, APOLD1, AQP1, AQP2, AQP6, ARAP2, ARAP3, ARFGEF1, ARHGAP25, ARHGAP31, ARHGAP35, ARHGDIA, ARHGDIG, ARHGEF18, ARHGEF38, ARID3C, ARID5B, ARIH2, ARL14, ARSK, ARVCF, ASCC2, ASIP, ASNS, ASPHD1, ASTL, ATG13, ATP13A4, ATP1A1, ATP2C2, ATP5MF, ATP5MJ, ATP5PB, ATP5PF, ATP6V1B2, ATP8A2, ATP8B2, ATRIP, ATRX, B3GALT5, B3GAT1, BAALC, BAIAP2, BAIAP2L2, BATF, BCAN, BCL7A, BCL9, BCO2, BCOR, BICDL2, BIRC5, BLVRB, BNIP2, BPTF, BRF2, BRPF3, BSX, BTAF1, BTBD8, BTK, C10orf90, C11orf42, C11orf65, C12orf43, C14orf93, C1QL1, C1orf35, C22orf23, C2CD3, C4A, C8G, C8orf34, CA3, CABP2, CABP4, CABP5, CABP7, CACNA1B, CACNA1C, CACNA1G, CACNG2, CACNG3, CADM4, CALHM4, CALML6, CAMK1G, CAMP, CAPRIN1, CARF, CASKIN2, CASP14, CASP2, CBFA2T2, CBLC, CBX8, CCAR2, CCDC13, CCDC15, CCDC152, CCDC198, CCDC27, CCDC42, CCDC69, CCDC81, CCDC88C, CCL19, CCL20, CCL27, CCNK, CCNQ, CCPG1, CCR9, CD101, CD19, CD300LG, CD3D, CD4, CD72, CD80, CD9, CDC42BPA, CDC42EP2, CDCP1, CDH17, CDH24, CDH6, CDH8, CDK15, CDK18, CDKL5, CDKN1C, CDR2L, CDX2, CEBPE, CELA1, CELA2A, CELF6, CENATAC, CEP112, CEP128, CEP152, CEP41, CEP57, CEP97, CERCAM, CES3, CES4A, CFAP20DC, CFAP210, CFAP36, CFAP43, CGNL1, CHCHD10, CHCHD6, CHD3, CHD7, CHDH, CHML, CHRNA6, CHRNA9, CHST10, CHST12, CIDEA, CIMIP2B, CIZ1, CKB, CKMT2, CLASRP, CLCA2, CLCN2, CLCN3, CLDN1, CLEC18B, CLSTN3, CMTM5, CNGA2, CNGB3, CNIH3, CNN2, CNTFR, CNTN2, CNTN5, CNTNAP4, CNTRL, COG7, COG8, COL28A1, COL6A3, COMMD4, COQ9, CORO2A, COX16, COX5A, COX6B2, COX6C, COXFA4, COXFA4L2, CPE, CPEB1, CPLX4, CRCP, CREB3L3, CRMP1, CRNN, CROCC, CRYAB, CRYBA1, CRYGD, CSN2, CST11, CTBP1, CTLA4, CTU1, CTU2, CUL4A, CUL4B, CUX1, CUX2, CXCL17, CXCR5, CYP21A2, CYP27A1, CYP4F8, CYP4X1, CYTH3, CYTL1, DACH1, DACT1, DAPK2, DAXX, DCDC2B, DCLK3, DDIT3, DDX11, DDX19A, DDX5, DECR2, DENND1A, DENND2D, DENND5A, DESI2, DGKG, DHRS4, DHTKD1, DHX37, DHX57, DIO2, DIS3L2, DLAT, DLC1, DLL4, DMRT3, DMRTB1, DNAAF9, DNAH10, DNAH6, DNAH7, DNAH9, DNAI1, DNAJA3, DNAJC5B, DNAJC9, DNAL1, DNMT3A, DOCK4, DOK2, DPAGT1, DPF1, DPM3, DPYSL5, DRC1, DSG3, DSTN, DTL, DTNBP1, DUSP16, DUSP19, E2F3, ECHDC2, ECRG4, EDAR, EDEM1, EDIL3, EFNA5, EGFL8, EHD4, EHMT1, EIF2AK4, EIF3F, EIF3L, EIF4E1B, ELMO2, ELMO3, ELMOD2, ELP2, EMILIN1, ENDOU, ENOX1, ENPP4, ENTPD3, EP400, EPHA1, EPHA10, EPHA5, EPHA6, EPHA7, EPSTI1, ERAP2, ERC1, ERCC6, ERG, ERMAP, ERN1, ESF1, ESR2, ESX1, ETV3, EVC2, EXOC1, EXOC3L4, EXOC8, F9, FABP5, FABP9, FADD, FAH, FAM107A, FAM120C, FAM161B, FAM171B, FAM178B, FAM20C, FAM47E, FAM81A, FAR2, FBN2, FBN3, FBXL12, FBXO34, FBXO43, FBXO45, FBXO46, FBXW12, FDXACB1, FEZ1, FGD1, FGF10, FGF12, FGF8, FHL1, FHOD3, FKBP11, FLG2, FLOT2, FNBP1L, FOSB, FOXI2, FOXM1, FRMPD4, FSCN1, FSCN2, FSIP1, FSTL4, FTSJ3, FUBP3, FXYD2, GAB1, GAB4, GABARAP, GABBR2, GABRA4, GABRD, GABRR2, GAL, GALNT13, GALNT6, GAN, GANAB, GARIN1B, GAS2L2, GAS6, GATA4, GATA6, GATB, GATD1, GBA2, GCG, GCM1, GCSH, GDF11, GEMIN5, GFOD1, GFRAL, GGT7, GHRL, GID4, GIGYF1, GJA3, GJD3, GLG1, GLRA3, GMEB1, GNAI2, GNAS, GNAT2, GNRHR, GOLT1A, GPATCH1, GPD1, GPHA2, GPR119, GPR137B, GPR173, GPR176, GPR183, GPR37L1, GPR55, GPRC5A, GRAP, GRB14, GRB7, GRIA3, GRIN3B, GRM8, GSG1L, GUCA1B, GZMH, H1-0, H2AC15, HBA2, HBE1, HBZ, HDAC7, HEATR6, HEPACAM, HEPHL1, HES1, HEY2, HHIP, HLF, HLTF, HOXB2, HOXC12, HPSE2, HROB, HS2ST1, HSH2D, HSPA12A, HTATSF1, HTR1B, HTR3E, HTRA2, HTT, HYAL1, HYAL3, HYAL4, ID3, IER2, IFFO1, IFIH1, IFNA21, IFNB1, IFNW1, IGBP1, IKZF1, IL12RB1, IL20, IL36B, IL36R, IL4, IL4R, IL7, IMPA2, IMPDH1, INHBC, INO80B, INO80E, INSR, INVS, IP6K3, IPO9, IQSEC1, ISL1, ISLR, ITCH, ITGA1, ITGA2, ITGA8, ITGAL, ITGB8, ITLN2, ITPA, IVD, JAG2, JAGN1, JMY, JUN, KAT6B, KATNIP, KCNA2, KCNAB1, KCNAB2, KCNC2, KCNE3, KCNE4, KCNH2, KCNK7, KCNMB1, KCNMB4, KCNRG, KCNV1, KDM5A, KEL, KIAA0319, KIF27, KIF3C, KIF4A, KIF5C, KLF12, KLF3, KLHL18, KLHL41, KLK15, KLK3, KMT2A, KMT5B, KPNA5, KPNB1, KREMEN2, KRT15, KRT26, KRT35, KRT4, KRT73, KRT78, KRT80, KRTCAP2, KSR2, L3MBTL3, LAD1, LAMA4, LAMB1, LAMC1, LAMTOR4, LARGE2, LARP4B, LARP6, LAS1L, LBH, LBX1, LCN9, LCT, LDHB, LENG1, LEO1, LEPROTL1, LGALS3, LGI2, LHFPL4, LHFPL5, LHX5, LHX6, LIG3, LIMK2, LIN28B, LLGL1, LLPH, LOXHD1, LPAR3, LPIN3, LRCH1, LRFN2, LRP1B, LRRC25, LRRC66, LSM14B, LTB4R, LTB4R2, LTBP2, LTBR, LURAP1L, LVRN, LYL1, LYN, LYSET, MACC1, MACF1, MADCAM1, MAGIX, MALT1, MAN1A2, MAP1B, MAP3K19, MAP4K2, MAP7D3, MAP9, MASP2, MATN1, MB, MBNL3, MCAM, MCM10, MCTP1, ME3, MECR, MED1, MED11, MEIOC, MEN1, MEPE, MEST, METTL27, METTL2B, METTL4, MGAT3, MGLL, MIA3, MICAL2, MINK1, MIPOL1, MLN, MLX, MMP13, MOB3A, MOCS3, MOGAT2, MORN4, MOV10, MPDU1, MPND, MPP7, MPPED2, MPZL1, MRAS, MRPL43, MRPS11, MRPS15, MRPS16, MRPS18A, MRPS24, MRPS30, MRPS33, MRRF, MS4A2, MSANTD4, MSH4, MSI2, MST1, MST1R, MSX2, MT-ND4L, MTARC1, MTCL1, MTF2, MTFR1L, MTMR11, MTNAP1, MTR, MTSS2, MUC20, MYBPC1, MYH15, MYH4, MYH7, MYL2, MYL6B, MYLIP, MYLK, MYO16, MYO18B, MYO3B, MYO7B, MYO9B, MYOCD, MYOM2, MYOZ2, MYSM1, NAALADL1, NACAD, NADK2, NALCN, NAPB, NAT9, NBEAL1, NBPF15, NCALD, NCAPH, NCBP3, NCF1, NCKIPSD, NCS1, NDRG4, NDUFAF4, NDUFB8, NDUFS6, NEB, NEIL2, NELFCD, NEUROD2, NIBAN1, NIPBL, NKAPL, NKD1, NKX2-3, NKX6-1, NLRC3, NLRP3, NLRP6, NME7, NME9, NOS1, NOSTRIN, NOVA2, NOX1, NOX4, NPAS1, NPR2, NPVF, NQO2, NR2E3, NR6A1, NRBP2, NRG1, NRSN1, NRTN, NSD2, NSDHL, NTM, NTMT2, NTN1, NTRK1, NUAK1, NUBP1, NUBP2, NUDT10, NUFIP1, NUMBL, NUP133, NUTM2B, NXPH2, OAF, OAZ3, OBSCN, OCA2, OGA, OGFRL1, OMA1, OPA3, OPN4, OPRK1, OR10A7, OR10R2, OR10W1, OR11A1, OR11H6, OR12D3, OR1E1, OR1F1, OR1I1, OR1J1, OR1L1, OR1L4, OR2A42, OR2A5, OR2AG1, OR2B11, OR2C3, OR2D2, OR2D3, OR2G6, OR2K2, OR2L13, OR2L8, OR2T11, OR2T2, OR2W1, OR2W3, OR2Z1, OR4D1, OR4D5, OR4D9, OR4E2, OR4K1, OR4S1, OR51F1, OR52E4, OR52E5, OR52R1, OR56A4, OR5AN1, OR5AR1, OR5D18, OR6A2, OR6N1, OR6Y1, OR7G1, OR8B8, OR8G5, OR8H2, OR9G4, OR9I1, OR9K2, OSBPL7, OTX1, OXGR1, P2RX2, P2RX3, P2RY1, P2RY12, P2RY14, P4HA3, P4HTM, PALD1, PAPPA2, PAPSS2, PAQR6, PARD3B, PARD6G, PARP4, PARPBP, PARS2, PAX9, PBRM1, PBX1, PCCB, PCDH1, PCDH12, PCDH20, PCDH9, PCDHA13, PCDHGB1, PCM1, PCMTD2, PCSK6, PDCD5, PDE10A, PDE12, PDE6C, PDGFD, PDIA5, PDK3, PDLIM1, PDP1, PDZD9, PDZK1IP1, PEA15, PEBP1, PEX26, PFAS, PGM2, PGR, PHETA2, PHEX, PHF2, PHF21B, PHF8, PHOX2A, PI4KA, PIAS1, PIGL, PIGM, PIK3C2B, PIK3IP1, PIK3R2, PIKFYVE, PIM2, PIMREG, PKDREJ, PLA2G2F, PLAUR, PLCB3, PLCE1, PLCL1, PLEK2, PLEKHA2, PLEKHA7, PLEKHB2, PLEKHF1, PLEKHG6, PLEKHG7, PLSCR2, PLXNB3, PMS2, PNMA2, PNPLA7, PNPLA8, PNPO, POFUT4, POLG2, POLR1G, POM121L2, POU2F2, POU4F2, PPBP, PPEF1, PPEF2, PPFIA1, PPFIA4, PPIL1, PPM1L, PPP1R13B, PPP1R1A, PPP1R7, PPP2CA, PPP5C, PPRC1, PRDM12, PRDM13, PRDM5, PRDM6, PRG4, PRICKLE3, PRKAB1, PRKG2, PRL, PRPH, PRR35, PRRC2A, PRRG3, PRSS23, PSD2, PSEN1, PSMA3, PSMB10, PSME1, PSTK, PTCH2, PTGDS, PTGR1, PTH2R, PTMS, PTPN7, PTPRS, PURA, QRFP, RAB3GAP2, RAB40C, RAB9B, RAD51B, RAD54L2, RADIL, RAG1, RALGAPA1, RALGPS1, RANBP3, RAP2B, RARB, RARG, RASGEF1A, RASSF5, RB1, RBFOX3, RBM18, RBM28, RBM33, RBMX, RBMXL2, RBP5, RBP7, RCOR2, RDH13, RDH16, RDM1, RECQL4, REP15, REST, RETN, REV1, REXO1, RFLNA, RGS6, RGS7BP, RHBDL1, RHBG, RHO, RHOD, RHPN1, RIBC1, RIBC2, RIC3, RIMKLA, RIMS2, RIN1, RIPOR3, RNASEH1, RNASEL, RNF144A, RNF180, RNF32, RNPC3, ROBO4, ROCK2, ROM1, ROMO1, RPF2, RPGRIP1, RPH3A, RPH3AL, RPL12, RPL18A, RPL27A, RPL34, RPL36AL, RPL4, RPLP1, RPS18, RPS26, RPS7, RSPH1, RSPH10B2, RSPH3, RSPH6A, RSPO2, RTEL1, RTKN2, RTN4IP1, RUNX1T1, RUVBL2, S100A10, S100Z, S1PR2, SALL1, SAMD10, SAMD4B, SANBR, SASH1, SASH3, SCAMP5, SCN11A, SCN2B, SCNN1B, SDC3, SDHAF3, SDK1, SDK2, SEC14L2, SELL, SEMA4G, SEMA5B, SEMA6B, SEPTIN1, SERAC1, SERPINB4, SERPINI2, SETBP1, SETMAR, SF3B1, SFSWAP, SFTPD, SGIP1, SGO2, SGPP1, SH2D3C, SH3GL3, SHC2, SHCBP1L, SHOX, SHPK, SHROOM3, SIK2, SIPA1, SIX5, SKIL, SLA2, SLC14A2, SLC15A2, SLC15A4, SLC16A4, SLC16A7, SLC17A8, SLC17A9, SLC18A2, SLC1A5, SLC22A15, SLC22A3, SLC22A8, SLC24A3, SLC25A25, SLC25A4, SLC26A8, SLC34A2, SLC35C1, SLC35D3, SLC35E3, SLC35G1, SLC39A5, SLC44A4, SLC45A1, SLC45A3, SLC46A2, SLC50A1, SLC5A1, SLC6A1, SLC6A7, SLC7A5, SLC8A3, SLCO2A1, SLCO3A1, SLITRK1, SMARCAL1, SMARCC2, SMC6, SMDT1, SMPD2, SMPDL3A, SNIP1, SNX20, SNX24, SOD3, SORL1, SP100, SP110, SP6, SPAG16, SPATA13, SPATA16, SPATS2, SPDEF, SPECC1L, SPEF2, SPHK1, SPHKAP, SPMIP4, SPN, SPNS1, SPTA1, SPTBN2, SPTBN4, SRGAP1, SRMS, SRPK2, SRRM4, SSC4D, SSRP1, SST, SSX2IP, ST18, ST8SIA1, ST8SIA4, STAB1, STAP2, STARD5, STAT2, STK16, STK39, STOML1, SULT1A2, SULT1C3, SURF6, SVOP, SYDE1, SYNE3, SYNJ2, SYT10, SYT16, SYT4, SYTL3, TAAR8, TAB3, TANC1, TANC2, TANGO2, TAOK3, TARS3, TBC1D16, TBCE, TBPL2, TBX20, TBX21, TCAIM, TCF15, TCF19, TDP1, TDP2, TEC, TECRL, TEDC2, TEK, TENM4, TFAP2A, TFAP2E, TFEC, TFR2, TGFB1I1, TGFB3, TGIF2, TGM7, THAP5, THOC2, THSD4, TICAM1, TKT, TLE2, TLNRD1, TLR5, TLR6, TLR7, TM7SF2, TMC1, TMC2, TMEM100, TMEM131, TMEM132A, TMEM132E, TMEM144, TMEM150B, TMEM151A, TMEM171, TMEM177, TMEM184B, TMEM42, TMEM59L, TMEM88, TMEM92, TMOD2, TMPRSS5, TMSB10, TMX4, TNFSF10, TNFSF15, TNFSF8, TNIK, TNN, TNNI3, TNNT1, TNR, TNRC6A, TNS1, TNS2, TNS4, TOB2, TPM2, TRAF7, TRAIP, TRAK2, TRAP1, TRAPPC9, TREM1, TRERF1, TRIM2, TRIM5, TRIM52, TRIM68, TRIM71, TRIP12, TRIP6, TRMT10A, TRMT13, TRPC1, TRPS1, TRUB1, TSC2, TSC22D1, TSPAN10, TSPAN15, TSPYL2, TSR1, TTC21A, TTF1, TTLL11, TTLL5, TTLL9, TTN, TTYH1, TTYH2, TUBA1B, TUFT1, TUT1, TUT7, TXNDC11, TXNDC16, TYW2, UBASH3A, UFSP2, UGGT1, UGT3A1, ULK2, UNC5B, UNK, UPP2, UQCRC2, URAD, URM1, UROD, USH2A, USP17L1, USP40, USP43, USP48, UVSSA, VNN1, VNN2, VPS37B, VSIG10, VSIG2, VSIG8, VTI1B, VWF, WDR45, WDR49, WDR82, WDR93, WFDC1, WIPI2, WIZ, WNK3, WNK4, WNT11, WNT5A, WNT9B, WSCD2, XDH, XKR6, XPA, XRCC6, XYLB, YES1, YRDC, YWHAB, YWHAE, ZBTB4, ZBTB8A, ZC3H10, ZC3H14, ZC3H4, ZCCHC3, ZCCHC8, ZDHHC12, ZDHHC24, ZDHHC5, ZFY, ZFYVE21, ZIC4, ZIM2, ZKSCAN4, ZMAT5, ZMYND10, ZNF200, ZNF274, ZNF296, ZNF3, ZNF300, ZNF365, ZNF366, ZNF385B, ZNF428, ZNF512B, ZNF569, ZNF574, ZNF593, ZNF618, ZNF624, ZNF710, ZSCAN2, ZSCAN4, ZSCAN9, ZYG11A, ZYX
Column: 1746-6148-8-205-S1.xlsx-Up-regulated_transcripts-Gene_Symbol
Caption: (FC) threshold (2-fold), a large number of differentially expressed genes (DEG) was obtained, with 2,35**1**  Additional file 1Table of the up-regulated genes identified by SAM analysis  Click here for file

Genes (9): AMPD1, ANKRD35, DDIT4L, GLUL, HOXA9, MEN1, NAT14, S100B, SIRT3
Column: 1746-6148-8-205.nxml--Gene_Symbol
Caption: filtering process on the basis of the second lowest spike-in concentration resulted in removing 1,3**4**  Spearman’s rho for the set of selected genes used for qRT-PCR validationAMPD1ANKRD35BVLRBDDIT4LGLULHOXA9aMEN1NAT14S100-BSIRT3

Genes (10): AMPD1, ANKRD35, BLVRB, DDIT4L, GLUL, HOXA9, MEN1, NAT14, S100B, SIRT3
Column: 1746-6148-8-205-S3.docx-0-GENE_SYMBOL
Caption: A set of 10 genes (see Additional file **3**)  Additional file 3Table of genes and primers used in the Real-time PCR validation assays  Click here for file

Paper: PMC3541986
